Paper: PMC12174364
Gene lists read by software from the paper's tables and supplementary files (Rummagene). Names were converted to human gene symbols, whatever the organism studied; row order is not kept.

Column: 41467_2025_60034_MOESM1_ESM.pdf-15-Gene
Genes (62): HERC5, PSME2, OAS3, CD300E, EGR3, SAT1, HLA-DMB, DUSP6, IRF1, CCR1, MARCKS, DUSP2, NFKBIA, TNFSF10, IFIT3, MX1, MX2, CIMAP1B, IFI44L, IRF7, SCO2, XAF1, FOS, CCL3L1, DUSP1, EGR2, CDKN1A, IER2, GBP1, MAFB, EPSTI1, IL1B, STAT1, PARP14, IFIT2, MS4A6A, RNF213, JUNB, IFI6, ATF5, ISG15, NCF1, LGALS2, ZFP36L1, LY6E, TNFAIP2, CCL3, TYMP, IFITM3, ZFP36, IFI44, UBE2L6, LAP3, SGK1, SERPING1, SIGLEC1, BTG2, EGR1, CD83, APOBEC3A, HLA-DMA, NAMPT

Column: 41467_2025_60034_MOESM1_ESM.pdf-15-Gene_1
Genes (62): BLVRA, CLEC7A, GBP5, PIM3, NPC2, MT2A, PLAAT4, AOAH, PID1, ADAR, SAMD9L, YBX3, IFI35, CAMK2D, OAS2, IGSF6, PSMB9, EIF2AK2, BACH1, PLAC8, OASL, KLF2, BST2, GABARAP, FCGR1A, PARP9, PLSCR1, DOK2, APOL6, PPP1R15A, GBP4, TMEM123, RHOB, RASGEF1B, IFI16, IFNGR2, PLEKHO1, TPM4, DDX21, SECTM1, JUND, SP110, GIMAP4, KLF10, STAT2, FGL2, ETV6, HLA-DRB1, FTH1, FCGR2A, PFKFB3, GBP2, NAGK, CPVL, FYB1, TNFSF13B, CD14, KLF6, TAP1, NFKBIZ, VAMP5, TRIM22

Column: 41467_2025_60034_MOESM1_ESM.pdf-16-Unnamed_2
Genes (62): IRAK2, IRF8, CXCL16, PHACTR1, EMP1, B4GALT5, MALT1, RIPK2, PIM3, ATP1B3, RYBP, TP53INP2, MAFB, GK, TFRC, HCAR2, NFKBID, MN1, ADM, ATP2B1, FOSL2, MAFF, BCL2A1, FSIP1, NAB1, AHR, USP36, SPATA13, CCRL2, IRF2BPL, OTUD1, APOBEC3A, PFKFB3, DDX3Y, ZNF267, OLR1, REL, HIVEP1, NFKB1, WTAP, TNF, CD55, CYTIP, MAPK6, LITAF, GBP1, TIMP1, TRMT6, METRNL, WARS1, CHD1, STX11, MYADM, SLC38A2, PHLDA1, NINJ1, FCAR, EZR, MB21D2, TICAM1, DDX21, CLK1

Column: 41467_2025_60034_MOESM1_ESM.pdf-16-Unnamed_5
Genes (62): MTHFD2, PAPSS2, ACSL1, PNPLA8, BTG2, ATF4, MARCKS, SYAP1, OXSR1, COXFA4L3, PPP1R15B, CCL2, LACC1, DNAJA1, CYCS, KMO, RAB20, SRGN, EHD1, SLAMF7, DDX3X, ZBTB21, CCNL1, SELENOK, CCL4L2, PNP, PTPRE, GBP4, MAP3K8, MARCKSL1, TAMALIN, TPRA1, HIC1, SIK2, FTH1, ATF5, NDEL1, PPP1R10, AGO2, RUNX3, GABARAPL1, KYNU, CHMP1B, GCH1, ERN1, SLC43A2, TREM1, TGIF1, RASSF5, FEM1C, MAFG, CSRNP1, TOB2, NFKB2, ETF1, TNFAIP6, GADD45B, SDC4, GLA, ETV3, VDR, NLRP3

Column: 41467_2025_60034_MOESM1_ESM.pdf-16-Unnamed_8
Genes (58): CD44, CEMIP2, SLC31A2, BRD2, PTGER2, ZNFX1, ATP1A1, CHRAC1, TRA2B, ZMIZ1, DNAJB9, AVPI1, PLK3, DCUN1D3, HERPUD1, CLIP4, VRK2, RARG, RAP1B, CTNNB1, SH2B3, ICOSLG, TAGLN2, TAF13, PHLDA2, RBKS, EPB41L3, EIF1, FLT1, GTF2B, SLC2A6, RAB1A, MCL1, NUP98, SKIL, TMEM88, CRK, SPP1, EGR3, SFPQ, FOSL1, GNA15, BTG3, SLC39A8, SERTAD1, LAMB3, NFKBIB, IPMK, ACAT2, SLC3A2, RNMT, TRAF1, LONRF3, STARD8, KBTBD8, PRDM8, SECTM1, LPCAT1

Column: 41467_2025_60034_MOESM1_ESM.pdf-22-Gene
Genes (61): BGN, FN1, CXCL12, LIFR, COL14A1, VCAM1, COL6A2, NR2F2, THBS2, COL18A1, COL6A3, MMP14, LUM, OSMR, COL15A1, COL27A1, CCL21, MRC2, IL6ST, COL1A2, RARRES2, HGF, VCAN, COL12A1, MXRA8, COL16A1, LDB2, TSHZ2, DCN, ENG, LAMA4, PXDN, CDH11, COL3A1, G0S2, PDGFRB, CSF1, COL5A1, COL5A2, SNAI2, IL34, ADGRA2, ITGA1, JAG1, CACNA1C, BMP5, NOTCH3, COL4A1, COL4A2, IFITM1, CALD1, PDGFRA, SORBS1, COL1A1, FGF7, MMP2, IGFBP3, SERPINH1, MGP, PTGDS, COL6A1

Column: 41467_2025_60034_MOESM1_ESM.pdf-22-Gene_1
Genes (62): TNFRSF11B, WNT5A, TGFBR2, SPRY4, TNFSF15, IGF2R, C11orf96, DST, ACACB, ADGRE5, TAGLN, INHBA, HSPG2, CYP1B1, DDR2, ADGRF5, ETS1, TPM2, NPR2, SLC40A1, PTEN, SQSTM1, ABL1, NGFR, NCAM1, PLCG1, STAT3, EPHA2, IFITM3, SNAI1, LTBR, TNFRSF1A, BMP1, HDAC4, COL5A3, HMGCS1, ACVRL1, ANGPT1, NR1H3, IL1R1, TM4SF1, FAS, LGALS3BP, CD81, CCDC80, TIMP1, THBS1, PSD3, SREBF1, THSD4, TPM1, NUPR1, PLAC9, RYK, NR3C1, RXRA, IGFBP7, SPRY2, MYL9, ITGA9, BASP1, EFNB1

Column: 41467_2025_60034_MOESM1_ESM.pdf-22-Gene_2
Genes (39): VEGFA, VIM, ESR1, ITGB1, RAMP1, DLL1, MAPK14, ARID5B, ACTA2, BST2, FLT3LG, ROR1, IGF2, SMAD3, ELANE, STAT6, KITLG, SPARCL1, SELENOP, ITGA8, CALM2, PTK2, PDS5A, IL4R, HSP90B1, FZD8, BMP4, CD63, RPS4Y1, TLR4, CD44, RARB, IGFBP5, TNFRSF14, FZD1, EGFR, SMAD4, VEGFB, RXRB

Column: 41467_2025_60034_MOESM1_ESM.pdf-23-Unnamed_2
Genes (52): MXD4, FYB1, CD44, GMFG, OPTN, ALOX5AP, JPT1, STK17A, GSTK1, GIMAP4, CAPZB, PLAAT4, LIMS1, UCP2, CD99, CD81, ATP5F1B, EML4, HINT1, MYL6, LYAR, CFL1, COX5A, MCUB, DYNLL1, WIPF1, CD5, MT2A, DENND2D, H1-2, PSMB10, TTN, LCP1, PARK7, PPP1CA, PSME1, ATP5F1C, ARPC3, HMGB1, NIN, CALM3, TNFAIP3, SUB1, VIM, GBP1, EMB, TMSB4X, S100A10, LIMD2, H2AZ2, RAC2, TXN

Column: 41467_2025_60034_MOESM1_ESM.pdf-23-Unnamed_5
Genes (53): CD2, ACTR3, ATP5F1E, COX6A1, S1PR4, SMCHD1, ETS1, MT1E, H1-10, ELOVL5, PSMB2, TRAPPC1, EPSTI1, PPP1R18, ARHGDIB, YWHAE, CD82, PBXIP1, TRAT1, FYN, ATP5MC2, ITGA4, ATP5MF, GBP4, CD84, SEM1, COPE, ATP5MG, CD28, SEPTIN6, TALDO1, TAGLN2, PSMA4, OAZ1, IFI16, PSMB3, PARP1, CSK, CAPZA1, APOBEC3G, PPIB, SLC25A3, NDUFB9, SLFN5, H1-3, NCOR2, TERF2IP, YWHAB, MCL1, CHCHD2, GPR183, LCK, CHI3L2

Column: 41467_2025_60034_MOESM1_ESM.pdf-23-Unnamed_8
Genes (53): IL2RG, LYST, RGS1, PDCD1, CXCR6, PPM1G, GBP2, FAS, NOP10, FLNA, MT-CO3, SFPQ, ATP5MC3, WNK1, MYADM, SIRPG, SPTBN1, H3-3A, TPM4, NDUFA13, RCSD1, S100A11, NDUFA7, HNRNPA2B1, SRSF3, PSMB1, SLF1, CDCA7, UBC, EIF4A1, WDR1, PSMD8, MSN, GNAS, RHOG, ARL6IP1, SEC61B, LSP1, HIGD2A, DEK, MT-CO1, PTTG1, DNAJB1, HLA-DQA2, GALM, CLTA, IL10RA, ARHGAP30, HNRNPF, IKZF3, MX1, MRPL10, ANXA6

Column: 41467_2025_60034_MOESM1_ESM.pdf-28-CD14
Genes (25): KLRB1, CD80, CD33, CD38, MRC1, CCR6, IL3RA, CD5, SDC1, CR2, CCR7, PTGDR2, CEACAM8, NCAM1, CXCR5, CD27, CD24, CD28, PTPRC, CD19, MME, CCR4, CXCR3, KIT, IL7R

Column: 41467_2025_60034_MOESM1_ESM.pdf-30-Antigen
Genes (25): TNFRSF9, BTLA, HAVCR2, TNFRSF18, CCR3, CXCR3, CXCR6, CXCR5, CCR6, SELL, CD19, IL7R, CD28, CD14, NCAM1, CD27, TNFRSF4, CCR7, ICOS, CD4, CD22, FUT4, CD8A, PDCD1, KLRB1
